Paper: PMC7002163
Source: Rummagene, which extracts columns of genes from supplementary tables. Genes are given as human symbols even where the study used another organism, and not in the table's order.

Column: EMS83436-supplement-Supplementary_Info.docx-0-Gene
Caption: housekeeping genes for normalization2 and 106 susceptibility genes for obesity/BMI previously published in GWAS (**Supplementary Table 1**)
Genes (106): ELAVL4 OLFM4 FAIM2 HIF1AN DNAJC27 PTER GNPDA2 FOXO3 GBE1 PRKN HIP1 TFAP2B GALNT10 CDKAL1 LINGO2 NEGR1 NUDT3 TOMM40 PCSK1 BDNF PGPEP1 GIPR ZZZ3 ETV5 SH2B1 KCTD15 PRKCH VPS29 ADCY9 GRP NRXN3 SLC39A8 RABEP1 HOXB5 HSD17B12 CLIP1 POC5 HNF4G PTBP2 INO80E SCARB2 GNAT2 MC4R PRKD1 RARB HHIP PSMB2 TNNI3K CTNNBL1 KCNMA1 PACS1 TCF7L2 ATP2A1 ERBB4 MTCH2 GRID1 INSIG2 FTO ILRUN SDCCAG8 KLHL32 LEPR HS6ST3 LRP1B TMEM18 CCDC171 GPRC5B SBK1 RPTOR VCP FHIT RASA2 LMX1B ZC3H4 EHBP1 UBE2E3 SEC16B MAF AGBL4 NT5C2 KCNK3 QPCTL STXBP6 TRIM66 KAT8 NPC1 TNKS ADCY3 MAP2K5 DMXL2 RALYL NAV1 NFE2L3 FANCL ZNF608 PSMB4 EPB41L4B NTRK2 LTAP1 MTIF3 TLR4 RMC1 CADM2 NLRC3 CADM1 FUBP1

Column: EMS83436-supplement-Supplementary_Info.docx-1-Gene
Caption: housekeeping genes for normalization2 and 106 susceptibility genes for obesity/BMI previously published in GWAS (**Supplementary Table 1**)
Genes (25): AGBL4 CADM2 ILRUN FTO HHIP FAIM2 TOMM40 NAV1 ETV5 RABEP1 NUDT3 UBE2E3 HIP1 RALYL NEGR1 LRP1B MAP2K5 ELAVL4 STXBP6 ERBB4 NT5C2 FANCL FOXO3 GRID1 NRXN3

Column: EMS83436.nxml--SNPs_increasing_BMI
Caption: the strongest association with an increased BMI (per additional risk allele: β=0.188±0.039 kg/m2, p=1.3×10-6; **Table 1**)  Association between several GRS and BMI in the D.E.S.I.R. study, adjusted for age and sexCADM2C6orf106NAV1HHIPFOXO3
Genes (20): AGBL4 FAIM2 NUDT3 NEGR1 LRP1B UBE2E3 STXBP6 ETV5 ERBB4 HIP1 TOMM40 RALYL FANCL MAP2K5 GRID1 NRXN3 ELAVL4 FTO RABEP1 NT5C2

Column: EMS83436.nxml--Closest_genes
Genes (5): HHIP CADM2 ILRUN NAV1 FOXO3
